Source: Rummagene, which extracts columns of genes from supplementary tables. Genes are given as human symbols even where the study used another organism, and not in the table's order.

Genes (2466): TLR9, NR6A1, COL6A2, PARP3, SCP2, KCNJ11, PAK4, CA14, KCNK5, IDE, RNASEH1, CCL3L1, PRKCE, BRD3, BTN3A2, STK35, PPIA, SCGB1C1, ABCC2, ITGA7, NT5E, PSMB10, CD63, NAAA, NQO1, FN1, PRKAB1, CD58, PCYOX1L, EIF2AK2, C4B, IL18RAP, HSPG2, PIP5K1C, PRKD2, SNRK, CSNK1G3, FCRL5, ENTPD1, GSK3B, CNR2, PIP4K2C, RPS6KA1, LTA, CYSLTR2, PDIA6, ALDH4A1, NEK3, SLC27A1, PROS1, KLHL36, PTPRF, HMOX1, C6orf120, CD300E, FGFR2, PTPRG, PPIL3, CA6, SLAMF1, WNT11, ITPR3, CYP2E1, SOAT1, MAST2, KYNU, GANC, CRHR2, CCL4L2, CAPN2, PRF1, STK10, GPR42, C1RL, SLC12A7, DNASE1L3, CBLN3, PRB3, TNFRSF10B, CYP2C8, CLCF1, SLC12A1, NOS2, TSG101, SCN4A, PDE3B, CFH, CAMK2G, JAK2, MPI, CCR7, FDFT1, NEK11, P2RX7, CD3G, DDOST, SLAMF8, SPINT2, EPHB2, ADAMTS6, DEFA3, TREM1, TARS1, AMPD3, EIF4H, KCNT1, COL13A1, FPR3, EIF4A1, CRISP2, HLCS, CARM1, CYP1B1, SIGLEC10, LAMA2, RNASE6, GHRL, LAMC1, CD1E, AURKB, AURKA, OPRL1, MAP3K3, MAP2K5, FLT3, MYLK4, DHRS7, OLFM4, MSLN, CDK17, CPA3, GALNT1, TM4SF1, KLF5, HLA-DPB1, IL7R, MMP25, KCNH8, TUBB1, EP300, STK3, CD83, GDF11, CDK19, KLHL5, NUCB1, CTSG, AMH, SOD1, FGR, P4HTM, SERPINI1, TGM1, ATP1B2, CHADL, ADAMTS2, HDAC3, TNFRSF1B, CR1L, FGF2, SMPD1, THRB, HTR6, CHL1, CHUK, FCER2, MCOLN3, PTX3, SLC7A8, OVGP1, TNKS, IL34, MUC4, GZMA, FST, HAPLN3, SLC41A2, IL27, GPR75, PARP1, PZP, ZP3, UMPS, ACP2, ULBP2, COL19A1, PMEL, PTGFR, KIR3DL2, VN1R1, SLC2A1, CCR8, ITGAX, FCRL3, TXN, HCK, ADAM8, HTR3B, PYGL, CD33, GDF15, CCL2, ITGB7, PLGLB1, LY96, NAT1, KCNQ1, IL2RA, P2RX1, ITGA5, SORD, TPSAB1, CXCR2, NAALAD2, ABCC1, CLEC11A, PRSS33, PPIL6, FCER1A, C3, PLK3, CACNB3, SLC12A9, HDGF, RAMP1, UTP11, CCL8, PIK3R1, RXFP2, ADORA2B, HDAC4, FOS, ALDH8A1, IGFBP4, F2R, CCNA1, WDR5, TRPM6, KCNC4, KLHL12, NECTIN1, SLC9A3, STAT5B, PDGFC, DBH, LOX, CD207, TNFRSF17, IL1RN, KLRD1, KLRC1, CSNK1G1, AQP1, SLC16A1, CD177, ABCC5, EIF4E, SLC29A3, ALDH7A1, EPHA10, GGCX, MAG, CD59, CCND2, CHST12, ANGPT1, NR1I3, VRK1, S100A13, FNDC5, SGK1, ACP3, FCGR3B, CD151, CPT2, LYG1, COL23A1, CHST10, HIPK2, FER, DHCR7, CYP24A1, EPHX2, ST3GAL2, DUT, NMUR1, GDF10, DCK, TXNRD3, ENC1, GFOD2, MAPK8, GRIN3A, ESRRA, LIPH, CD244, ADAM10, PON2, KBTBD11, BMP2, FBN2, TOP1MT, HABP4, A2M, ILK, BLM, IGLL5, P2RY13, PDCD1, GAS6, NCSTN, CD6, SLC12A2, BIRC3, DKK2, CXCR4, CEACAM3, SLC12A3, PNMT, UBA2, GPR55, KCNJ2, ALOX12, LY9, IL11RA, CCNB1, CASP2, PDE6D, ESR2, HCN3, EIF2AK1, LIPE, CHST8, CDH13, WDR1, LPAR1, ALOX15B, PKN3, SOD2, SPP1, LTB4R, CDK3, GAPDH, LYPD5, AGRP, C1QA, COL9A2, SLC9A1, IL7, AHR, BRD2, NELL2, CPAMD8, P2RX5, PLXNB1, EPHA1, IL17D, KCNE1, GPI, SERPINC1, CD320, SLC67A1, NECTIN2, UBE2N, MME, CD3D, TPCN1, MAP3K11, TM2D1, PPID, GRIN3B, TIMP3, F11R, SLC6A19, GYPE, CDCP1, ROCK2, KAT2B, KDSR, F2RL3, CA13, PLA2G4A, GIPR, GPR132, FKTN, CD300A, TPH1, ENHO, CCNA2, C1QB, ERO1A, PRKAA1, SLC22A5, APOL1, IL18, C4A, UGT8, RTN4RL1, GPR65, CDK7, RIPK2, PREP, GRK4, CCL28, GPM6A, C4BPA, HPGD, SLC6A9, ACACA, TFRC, ACLY, CAD, IL20RB, HLA-A, ERCC5, EMILIN2, NR1I2, AKT2, GSTM3, SIRPB1, MPL, SERPINF2, CXCL16, TNFRSF19, GP9, TMED1, COL17A1, KCNK17, PLA2G4B, GCK, TIMP2, TLR4, BTNL8, HPSE, LTBP3, PIK3R4, PIM1, PRNP, TFPI, TNFSF13B, UGCG, BPI, SARAF, CHST13, CYP4V2, SLCO5A1, HSD17B14, SAMD1, GAK, GABRR2, PDE7A, JAG1, CALCRL, SMPD2, CYP4F3, CD1A, NR1H3, TXNDC12, SLC22A17, NRG1, DRD4, FCGR2A, KLRB1, BST2, CTSB, CD5, BRSK2, SOAT2, IL15RA, MGAT4A, GYPB, HCAR1, ABCG2, STK11, GBA2, PEPD, HSD17B7, SIGLEC11, PRMT3, SERPINB9, FCRLA, JAK1, PSMB5, UHMK1, PTGS1, GLO1, IMPDH1, CYB5D2, TTN, PHKG2, CSNK2A2, SMAD3, MAP3K2, MLKL, ABCA13, NKTR, FFAR4, CYP46A1, RRM1, PSMB8, DYRK4, CRB2, VIPR2, PLA2G6, KBTBD8, ITLN1, HEXA, PRRT3, IGF2, COCH, RARG, LRRN3, ACRBP, CLCN1, AGGF1, KCNG1, HSPA1B, SHISA2, CTSC, SMC3, CDK4, SELL, XCL2, HSP90AA1, ABL1, TMEM9B, SPEG, CRISP3, PPME1, CHIT1, CRISPLD2, LYN, LGALS3BP, TNFSF4, ULK2, GNAS, XCL1, VAMP8, SLCO4A1, HDAC11, HCAR3, CAMK4, ITPR2, FOLR2, SLPI, CASP6, LAMP3, LPAR5, CACNA2D4, TGM2, MAPT, SLC15A2, TIE1, GYPC, POLB, CD247, PDIA3, ATM, TUB, FCGRT, CYP4F2, TK1, EPDR1, GUCY1A1, RNPEP, USP47, GSTZ1, CDKL3, DPP8, CD69, FCGR2B, AOAH, KLHL35, ADM, PDGFB, CDK11A, NAMPT, SELENOS, CES1, PRKCH, ADAMDEC1, GPR15, LGALS8, CD248, LTBP2, ADA, ABI3BP, FUCA2, TRPC6, CRELD2, ITGB2, BCR, CXCL5, TLR10, PLXNC1, P2RX4, PLD1, MLX, CHEK2, LAP3, ST3GAL4, CD300LF, JAM2, PIGT, SLC4A1, SMPDL3B, GPX4, HRAS, SELENOP, APEX1, CD96, ABCC4, MPZ, KLHL6, CNTNAP3, KIR2DL4, EDN3, ISG15, FAM3B, NAE1, HSD17B3, MMP15, EDN1, HRH4, LMAN1, TOP2B, IFNGR2, IL2RB, EIF2AK3, GUCY2C, PLCG2, ICMT, CAT, IMPA2, SECTM1, VSIG2, SMO, SLC40A1, CD3E, OXER1, C5AR1, FFAR2, EPHX1, NLRP3, JAML, SLC47A1, LPAR6, ABCB1, BCL2L2, GDF9, RIOK3, KLHL17, ALCAM, FCRL6, STK36, ALOX5, FUCA1, CSK, RAB35, PLK2, NID2, CD163L1, ICOS, RANBP2, ABCA2, C1QTNF6, TNFRSF1A, LY75, ATP1B1, PXDNL, ENPP5, KCNS1, TUBD1, BTN3A3, AKT3, ADAM17, ADAM12, ICAM3, ME1, PLIN2, RHD, SLC12A4, POLE, RIOK2, SLAMF6, ARSA, SCG5, ARSG, ADA2, KBTBD7, MARK3, CYP2R1, TP53, HILPDA, PDE5A, CSF1, MCHR1, SGK3, IDO1, SFRP1, ITIH4, ROR2, ATP1A4, QSOX1, PSMA6, RELT, PRTN3, GUSB, CRIM1, PPIB, COQ8B, FCGR2C, PHOSPHO1, AMY2B, EBPL, PLGLB2, CCR5, ACVR2B, CDC42BPA, FBLN5, STKLD1, ASIC1, NODAL, HP, TUBB2A, PRADC1, AXL, TUBE1, ENGASE, IGFBP2, WNT7A, PDE6C, NUP210, DDR1, ACKR1, GPR153, CDK13, IFNAR2, SENP6, IL10RA, CD274, SIK1, CD1D, WNT16, CYP51A1, MGST2, KDM1A, GAA, KLHL29, GLP1R, LIPA, ADAMTS5, AZIN1, KIR3DL1, RPN2, ACP6, MERTK, YWHAG, EPHA4, ERP29, BRCA1, CHRNB1, DHRS4, CTNNB1, STAT3, KDM4C, ATF1, GANAB, LILRA2, ATRAID, PTGDS, MAP2K2, ACVR2A, CTSK, KDM4A, ATP2C1, ADAM28, NEK4, REG4, IRAK4, GLB1, TAF1A, CDC42BPG, CNR1, LILRB5, ATRN, VCL, GPR161, SPOCK2, PROK2, CATSPER2, IL1R2, DMKN, CDK10, CPQ, METRN, LAIR2, CD101, ST3GAL1, NEK1, PDE7B, ADAMTS17, PLBD1, CD2, STAT1, HSPH1, RARA, ABCC10, PTK7, CD55, GPX3, ID1, NFKBIA, IFIT1, FOLR3, ECM1, ENPP3, VIPR1, USP7, EVI2B, MAP3K1, PSENEN, GSTA4, DNPEP, PIGF, PRG4, GPNMB, TNFRSF21, EXTL2, MBTPS1, RPN1, SPOCK1, IMPDH2, BCAM, SERPINA1, LMTK2, SRD5A3, TNIK, F5, FKBP11, AMD1, SLC5A2, CCR6, RIPK1, SEMA6B, MGMT, ERP44, SELP, KLHL9, SULT2B1, DGCR6, RORC, CALM2, LILRA5, CLEC10A, PLOD1, TESK2, APOA2, BMP4, CACNA1E, CAPN1, PPT1, CCNE1, GALK1, CEACAM6, TLR1, BTN3A1, NR2C2, CD200, FSTL4, VCP, PTK2, SLC6A16, IFITM1, HMGB1, KLRC2, DNMT3B, SCN2B, GABRD, NEK10, ATP1B3, SIGLEC6, PGD, TNFAIP6, KCNQ4, KLHL28, GPR68, ADAMTS8, CCL5, TXK, OPN3, CDC42BPB, PIP4K2B, LGALS9, S100A9, HIF1A, PDE4A, DHFR, MAPK6, CR1, STAT5A, AGPAT2, GPR171, KLHL30, BMP8A, PTAFR, PPIL2, ABCC3, GSTO1, ALDH9A1, NPPA, DNASE1, LRP1, SSTR3, MAP2K4, SNAP29, OMG, CELSR2, SLC22A4, ITGB3, WNT10A, COL24A1, DLD, EPHB1, MFNG, MELTF, SLC29A1, GPA33, ABHD16A, KCNK13, PKD2L2, ASGR1, COL26A1, DLK1, CES2, ENPP2, NCR3, S1PR4, KLHL24, FNTB, SBK1, IL1RAP, ANGPTL6, FXYD2, KALRN, H1-4, HSD3B7, SRD5A1, PROZ, MUC6, HDAC7, PDE2A, PIK3IP1, DHRS3, MADCAM1, ITPR1, KBTBD2, LATS2, CHID1, RNASE3, CDA, PLA2G15, C5, TOR2A, FURIN, ULK4, UGT2B17, GPR3, GSS, FYN, LPL, SLC5A10, SDR42E1, HPD, DCPS, CLEC4C, RIPK4, FLRT1, UGT2B28, PTK6, TULP2, METAP2, H1-2, GPR183, CD52, CCL23, RAF1, MYLK, CD81, COL6A3, YARS1, S100B, CD200R1, COMT, KLHL20, GRM2, PTH2R, SLC3A2, SIRPG, DAGLA, PLTP, CDKL1, DEAF1, HGF, ALDH3A2, RET, ECRG4, HFE, MKNK1, CA2, PI3, RXRA, AKR1C3, FLT1, ITGA4, CD164L2, FCRL1, CD27, IL31RA, PSMA7, TPSD1, CCR9, LEP, NCEH1, NOD2, FFAR3, FBN1, SEMA3C, IFI30, CYP2D6, GGPS1, SPX, ST3GAL3, GPD2, FKBP15, PTPRJ, GSN, THBS1, ACP5, ANKK1, STK4, METAP1, NMT1, FGFR1, SFRP5, AURKC, ACVR1C, CHRNE, FGFR4, FSTL3, CNDP1, ARNT, TNKS2, TDP1, CHRNA10, LSS, SLC22A15, ABCB4, MAP3K9, CD300LB, BTD, YES1, C1QC, TPMT, PSMB7, SERPINE2, GPR135, FBLN7, DNMT1, MR1, ABCA3, F2RL1, TGFBR1, IL17RA, GPR27, APP, SCNN1A, MAP3K5, PSEN2, SPHK1, BRPF3, CCNE2, TAOK3, TUBA4A, P2RY12, ACVR1, KDM1B, RPS6KL1, P2RY2, CCL4L1, CSF3R, VKORC1, NUP62, PCSK6, MMP24, KIR2DS4, MUC16, FPR2, SEMA3A, ENG, PTPRA, JAK3, TSSK6, NR1D2, MMP11, CPA5, STK33, ANXA1, ABCC6, ADGRL1, TRIO, CNGA1, CD68, STK40, GFER, CTSW, COLQ, GFM1, DHODH, PTPN11, MAP3K6, HDAC1, VRK2, VIM, CCNH, ATG4C, TPCN2, HLA-DPA1, BPHL, BGLAP, STIM2, VDR, GRK3, MAP4K2, PF4, KCNH2, SMPDL3A, NR2C1, CD48, S1PR2, RASGRP3, KLHL7, HTRA3, SCNN1D, DHFR2, CTBS, TRPV5, NOD1, CYP2J2, IVNS1ABP, ATP7B, CCR1, ADGRE2, SUCNR1, SCD5, GDF7, PTPN12, GGH, HTRA4, ADORA3, PDGFA, KLHL27, BIRC5, F10, RNLS, SLC22A14, EGLN1, SLAMF7, CYP4F22, SERPINE1, PRKCD, GRN, MINK1, ALPL, TRPC3, PSMA2, PDZD2, NFKB1, TGM3, LOXL2, AEBP1, LDLR, IL24, SLC27A4, LTBR, KIR2DL3, TNFRSF25, ATP2A1, SIDT2, ALDH1A1, MATN2, TNFRSF14, ABCB8, PPM1B, HSD17B11, PTPN13, TACR2, TGFA, PLD2, SYK, ABCA7, SGSH, NENF, SLC2A5, LIMK2, ACVRL1, RB1, PSMA4, TKT, CRTAP, LACTB, IRAK2, PSMB1, KCNK7, CGREF1, SCGB3A2, CD1C, NR2F6, DNAJB11, WNT3, LRRK1, DST, HS3ST1, ROR1, TGFB2, VWF, LAIR1, IL40, LGR6, UPK3A, H4C16, LILRA4, PDE1B, CDC7, ALDH6A1, COL6A1, CD8A, HLA-DRB5, NOTCH4, NBL1, DPEP2, RECQL, LRPAP1, MAPK9, SRM, BMP6, FAAH, TLR6, KIR2DL1, TGFB3, MAP4K4, DCLK2, TUBG2, VEGFA, PEAK1, CACNA2D2, SLC22A1, PPP5C, COL15A1, OLFML2B, CELSR3, MANBA, TPP1, KCNG2, ABAT, PTP4A1, HSP90AB1, CD9, NAPSA, COL4A3, CXCR5, CCR4, SLC11A2, ICAM1, TAPBPL, CASP1, NR4A2, INSR, STK32B, GSTM4, LTBP4, OXSR1, EPHB4, S1PR1, AKR1B1, SRPK1, HLA-DRB1, TXNRD2, XYLT1, CD160, PCSK7, KL, MAPKAPK5, H4C12, ADAMTS13, PI16, PTGS2, MAK, CD7, CDH2, LTB4R2, LGALS3, SF3B3, SIK2, KMO, MTAP, FZD3, TNK2, KLHL8, SLC6A12, IFNL1, NDFIP1, PTPN22, PTGIR, PGF, CSNK1E, THBD, MAPKAPK3, MYDGF, SLC28A3, DEFA4, PARM1, TNFSF12, THBS2, RGS12, NID1, LGALS1, PTGDR, CXCL9, IL6, CYP26B1, SCN3A, CR2, PNP, CTSD, TYMP, PDE6B, NECTIN3, ITGAE, IRAK3, KCNC3, STK38, LAD1, CPM, AKR1C1, PTPN7, CASP8, DHRS4L2, SIAE, CACNA2D3, CD82, CSNK1A1L, TNFSF14, GPX7, ABCG1, CISD1, RYR2, BMP1, GPR20, PTPN1, TYK2, HIPK3, CYP21A2, RIPK3, TNXB, MKNK2, RETN, GNRH1, CTSH, IL17RC, SCARB1, S100A8, LILRB4, FCRL2, BCL2L1, REV3L, SERPINB8, PPARG, CAMKK2, RSPO4, EPAS1, NPC1, STK24, EGFL8, PRKG2, POGLUT1, SMG1, TGFBR2, PPIL1, CACNA1H, KLHL23, IGSF11, CHEK1, DAPK2, PRP4K, GPR83, LYZ, PLAU, GPR25, ADHFE1, GGT1, TUBB, RPS6KA2, IL4R, ENDOU, PRKG1, TBXA2R, P2RY1, TLK1, TNFRSF10D, SAE1, UBA6, UCHL1, BCL2A1, PRKD1, RAMP3, GCLC, HLA-C, TEC, GPLD1, GSTT1, GRIN2D, SIRT2, CPT1B, CALM1, EPHB6, IFNAR1, OLR1, CCDC3, TSPEAR, ESAM, IL18R1, PRSS22, IL21R, ADRB2, SULT1A2, ICOSLG, PSMB3, MAP4K5, TEX14, SPARC, GRIK4, LIPM, THNSL2, SLC24A1, PTGFRN, CDK12, MANF, CASP9, TUBB6, CYP2S1, CACNA1D, BST1, CDK2, PTPRN, GBA1, TRPM2, MPO, CCR10, COL5A3, PLA2G2C, UGT2B11, PPAT, LTB, KISS1R, ATIC, ESM1, PAK6, PRKCB, MSR1, ATP2A3, STK38L, PSMG3, GZMB, CXCL10, SPN, KLRK1, TNF, CEL, TRPV3, NUCB2, MAP2K3, TMIGD2, ADRA2A, IL16, MRGPRE, NCOR2, TRPV2, CDK9, CTRC, PCOLCE2, PRR29, FKBP7, PDE8B, F13A1, PPP1CA, CD300C, MAPKAPK2, APOD, POMC, ADGRG3, TAC4, GSR, MGP, GREM2, GPBAR1, TAS1R3, IL18BP, DGAT1, GPC1, MAP3K12, F12, WNK2, PTGER2, LIMK1, SIGLEC12, DRAXIN, PSPN, PIK3CB, IKBKE, H1-0, LAMC3, ALDH5A1, APH1A, PCOLCE, MUC1, KLHL2, CAMK2D, MAP3K10, ANXA2, SULT1A1, CPXM1, IGFBP3, LDHB, P2RY6, MASP2, TMEM123, CD180, CAMK1, LEAP2, TCN1, BCL2, MGAM, PLBD2, PRKCA, PROC, MCOLN2, KLK1, TCN2, IL6ST, CHST2, MAPK11, MAP2K1, ADORA2A, TNK1, PSMB9, NAXE, MGLL, SLC5A6, PPIG, MAP3K8, COXFA4, KSR1, THBS3, FDPS, ADAMTS10, F7, CD44, LEPR, BICD1, H6PD, SERPING1, THRA, GPR141, CDC42, AHCY, SLC19A1, CRY2, SMN2, CD226, LAG3, ADAMTS4, DHRS1, KRT18, ITIH2, FLT4, MMRN2, PPIE, GART, NCR1, FMO4, FBLN2, VSIR, MMRN1, LCN2, KCNN4, GH1, FASN, DHRS13, CTSZ, SERPINB6, RPS6KB2, TYMS, PDCD4, NTSR1, KLHL32, CTSA, KEAP1, VCAN, TUBB2B, EPOR, PIGK, MOK, HLA-DQA2, CHSY1, SCN5A, KHK, CAMK1D, TLR3, TRIB3, IL17RE, NCOA3, RAD51, H3C2, TGFBI, DYRK2, FARS2, NPTX2, ITGA10, ATP2C2, DHRS12, GPX2, SLC39A6, CES4A, PPP3CA, FSTL1, CKLF, ITGA1, SLC6A20, CLCN3, FAS, OGA, CDK11B, VPREB1, FPR1, TAFA1, EHMT2, GPR160, GABBR1, KCNJ10, P3H1, CCL25, PDE9A, HDAC10, CTDSP1, PLK1, IGFALS, CCR2, IL6R, MAN2B1, IL23A, ABCA1, TPBG, JUN, ANPEP, GPX1, QSOX2, ITGAV, MINPP1, ABHD12, BMPR2, TLR2, FMO5, GRIK3, CCL3, OAS1, KLHL3, GRK7, NRBP1, RNASE2, DPEP3, GPR35, SFTPB, MAPK14, RLN2, CXCR6, UCHL3, JAM3, ADGRE3, CALU, CLSTN1, KLHL22, UPP1, FCGR3A, DMPK, EFEMP2, KLHL33, BPNT1, TNFRSF13B, KLHL26, PPARD, MDM2, CAMKK1, MAST4, FKBP2, PKD2, SLCO3A1, CXCL8, PPARA, H3-3B, ANG, TSPO, TRPV6, APH1B, SIGLEC5, CDK15, MAPK7, EPHB3, TMED9, BMP8B, PODN, LOXL3, GSTM1, ALOX5AP, ADH5, CASP3, DCT, PSMB4, ROCK1, COL8A2, PRKCZ, ITGAL, PINK1, CYP4F12, QDPR, CAPNS1, IL12A, KCNH3, ADRB1, ALDH3B1, GALNT2, LCN8, MS4A1, SSR1, FKRP, IGLL1, ADAM9, NMB, GZMM, OLFML2A, EDEM2, TNNC1, NUAK1, SIRT1, SPACA3, CA8, GMNN, SIRT3, SRPK2, ADM2, GFPT1, TPO, ATP2A2, LEFTY1, OLFML1, SLC18A1, MAPK1, PIM3, VMO1, RRM2B, ERBB3, TWSG1, ADAMTSL4, SLC12A6, MBNL1, TRPM4, DYRK1A, AIMP1, KCNA3, KLK14, CD46, MITF, PDCD1LG2, TAB1, COL7A1, CACNG6, LRRC4B, ACE, SLC44A1, DAGLB, PLAUR, SNCA, SQLE, PTP4A2, TXNRD1, CD22, BOLA3, NQO2, HYAL3, PARP4, PRCP, HLA-DRA, GALNS, FAT4, LAMB3, MMP9, LARS1, TNFSF10, MASTL, BMPR1A, CAPZA2, SDC2, SLC7A7, ALB, CD300LD, CHRFAM7A, FGF17, TUBA1C, TG, CD84, FAM20A, H3C4, CDK18, PRKCI, CHI3L1, PTGDR2, CHRNB2, SLC6A13, MFAP1, BTLA, SERPINB2, TF, KCNA2, HLA-DOB, CD79B, B2M, MMP17, SLC22A31, CD93, HLA-G, TUBA1A, HTRA1, MVD, HMGCR, CD37, LNPEP, GYPA, MMP19, MYO3B, DHRS7B, XBP1, ITGB5, HCAR2, CCL4, LGMN, COL11A2, HNMT, VSTM1, CRTAM, CDC25A, FGFBP3, VKORC1L1, ITM2B, COL5A1, TFF3, CDK8, MARK4, LAMB2, PLSCR1, PPOX, GPR19, RARB, ULK1, H4C8, COL10A1, TUFT1, RHCE, GGT5, SIGMAR1, ABL2, PASK, NR1D1, CD40, IARS1, MAP3K14, GPR162, SEMA4D, SLC5A11, PIK3C2B, BCAT1, ORM1, CYP2U1, AGA, BSG, KIF11, PLA2G7, TNFRSF13C, MAPK13, SLC18A2, ALDH2, INHBB, PROCR, RNASET2, OVCH1, IL32, TNFAIP2, FASLG, DERL1, OXTR, DDO, GLIPR1L1, IL10, IL15, CD53, LPAR2, CLCN2, NCAM1, CD14, PIK3CA, GNS, KLHL25, SCD, CD302, SLC1A3, COL18A1, MGST1, IL33R, EFNA5, CTSS, S1PR3, RNASE1, PLAT, MAP3K13, MAP3K4, TNFRSF9, CSF1R, BIRC2, ST6GAL1, BRSK1, PAK2, ULK3, CILK1, PRSS36, ANGPT2, DKK3, EMC10, CDK6, DUSP3, GALC, KARS1, NISCH, COL4A1, PCYOX1, HLA-B, ALDH16A1, HSPB1, PKD2L1, PAK1, ITIH3, TNFSF8, IKBKB, IL12RB2, CFD, PRKCQ, CCNT1, CD70, PIN1, COL4A4, SIK3, PRPF4, P2RY14, CYP17A1, LILRB2, SRGN, CSNK1D, PMP22, ALDH1A2, CD36, ACTN4, B4GALT1, NR3C2, FCN1, NRP1, SCPEP1, EEF2, APOBEC3G, BACE1, TRPV4, LRRN1, STYK1, CACNA1I, LMTK1, SLK, DHRS9, LGR4, ACP1, ITGA9, FLT3LG, EMID1, KCNQ5, CDK5R1, MGST3, PTGES, CST3, STAT6, TK2, ERBB2, NR3C1, EFTUD2, CXCR1, TNFRSF4, LY86, GAN, HEBP1, COL1A1, SPON2, TLR5, COPA, DAG1, PSMB11, THSD1, MAPK3, C3AR1, TRPC1, PGLYRP1, WFIKKN1, ORM2, TSSK4, CD164, ICAM2, RORA, CREG1, FGFRL1, TNFRSF8, PSMB6, PAOX, PDE4D, CSNK1G2, MLYCD, CHRNA2, P2RX6, CORIN, CDH1, NGFR, LDHA, AKR1A1, TTBK2, TULP3, TESK1, IGFBP7, COL5A2, ATP2B4, AGER, RTN3, CCND1, XCR1, TGFBR3, FPGS, SIGLEC9, LMCD1, GALE, NEU1, IK, S100A12, NLGN2, PSAP, CD163, PTPN2, GRIK1, BACE2, ERN1, PGLYRP2, GPR146, ACACB, ITGB1, POLD1, NOS3, CBR1, KCNJ12, HSD17B1, FAM20C, ITGA6, PIK3CD, KCNMA1, LRRK2, RTN4, IL1B, SERPINF1, HIPK1, CACNA1A, INSL3, SLC5A3, NTN1, PGGT1B, AKR1C2, PRKCSH, NRXN1, CACNA1C, CAPZA1, MCL1, LRG1, IL10RB, COQ8A, EGF, IL4I1, SLC22A3, LTA4H, BMP2K, KCNJ15, ODC1, DNMT3A, CACNB4, CETP, GSTO2, ADAMTS1, RLN1, GRK5, PDGFD, APOBEC3A, WNT5B, FES, ATR, SCN9A, APOM, TMED10, UTS2, HPX, MCOLN1, TSHR, SLC7A5, IL4, NEK6, PCSK5, FKBP1A, CD209, KCNB1, PF4V1, POR, PKN1, GPR84, PDE4B, FBP1, PLAA, IGFBP6, COL27A1, TAC3, WEE1, TNFRSF18, ADGRG1, SIRPA, SLC1A7, CSF2RB, GNPTG, NAGLU, GSTM5, MMEL1, PAM, RPS6KB1, PDE6H, PPIH, TNFRSF10A, BAD, EIF2AK4, CELA1, IFNGR1, SUMF1, TNFSF13, CD109, NEK7, PIK3C3, NOTCH1, MAP3K7, RYR1, ATG4B, NEK8, DOT1L, CSNK1A1, LPAR3, CASP7, GNLY, STK39, CCN2, NOG, CD72, PHKG1, EDAR, C4BPB, TBK1, FKBP1B, CACNB2, PIK3CG, CST7, LRRC4, CNP, PTGER4, COL4A2, UGGT1, THBS4, PIK3C2A, LILRA3, SCGB3A1, FKBP9, CCND3, LMNA, LILRA6, NEK9, SDC4, MFGE8, BLK, TNFRSF10C, CACNG8, NTNG1, ADK, COL9A3, PSEN1, RIOK1, ALOX15, NEGR1, CD86, VIT, PPIF, BOLA1, RPS6KA4, CPT1A, C2, VAMP1, ACTN1, SFRP2, GRK6, LRP8, TECTA, SLC22A16, STK17A, EGLN3, HKDC1, ITGA2, S1PR5, HSPA5, QPCT, WNT10B, DYRK1B, SEMA4B, ERAP1, CILP, MTOR, WNK1, CELSR1, ADORA1, STK17B, AKT1, GSTM2, SPINT1, ITGA3, PDF, SLC6A6, GPR17, CATSPER1, CA11, C1R, CD4, IGSF8, HAGH, GP5, CXCL1, TRPM7, MAST3, MAP4K1, FCAR, VEGFB, PRR4, NOTCH2, GSTK1, HBEGF, IFNG, CYTL1, HTR3A, CMKLR1, M6PR, PLA2G12A, ELANE, CHGB, PDK1, AXIN2, SENP7, SLC29A2, NUAK2, GP1BA, GPR85, UQCC3, MAN1B1, CD34, ENTPD6, TUBA1B, MMP1, SNAP23, LAMA5, SPINK2, GLUL, VCAM1, FGL2, TBXAS1, FGF9, CD28, KLHL18, CHI3L2, LTF, TTL, SERPINB10, ESR1, GSTCD, EREG, ITGAD, PLEK, TTK, RPS6KA5, ANTXR2, ITGAM, FAM3C, CYP27A1, PDE6G, OCLN, H3C6, MMP28, ERBIN, FCGR1A, SULT1B1, SEMG1, SV2A, HNRNPA1, SLCO4C1, STK32C, STX1A, TEX101, DAPK3, DPP9, PXDN, IL12RB1, STK25, SCN8A, L3MBTL1, DPP4, CSNK2A1, PTPRB, LIG1, CCRL2, PTPRC, CYP4B1, CD1B, ADAM23, MST1, EFNA1, SRC, CLEC3B, CLU, CDK20, CBR3, LINGO2, RBBP9, HTT, CA4, RELA, ZAP70, PARP2, PRLR, IMPG2, RYK, IGF1R, MATK, ECE1, IL17RB, FGFBP2, ELOVL6, LMTK3, PRSS53, EGLN2, CCR3, CHST11, SELPLG, LIPN, IL1R1, ITK, DPYD, GZMH, RTN4R, DSTYK, MC1R, SIGLEC7, CDK14, CX3CR1, CD47, C8G, LCAT, ASIC3, NR1H2, KCNA6, FCGBP, HSP90B1, GZMK, KCNK6, AGRN, PIP5K1A, CXCL6, PTPRS, LILRB1, NAGA, CALM3, CYB5R3, ACVR1B, CD38, BAMBI, CDKN1A, PPWD1, GFM2, VAMP2, APAF1, SLC5A9, PTK2B, KLHL21, DAPK1, C1S, GPR18, IMPA1, PVR, GPC2, CD8B, CCL3L3, TUBB4A, CTLA4, LILRA1, KLKB1, IGF2R, SFTPD, TRPV1, TNFRSF11A, ST14, GGT7, MMP14, CLK4, CYP11A1, PRSS3, ENPP1, TEK, CNGA4, CDC25B, PRSS1, OBSCN, VASH1, MIF, SERPINB1, PDE8A, BRAF, RCE1, TRAP1, H3-3A, FNTA, MARK2, OPN1SW, SLC2A4, FKBP4, ALDH1B1, PRKD3, CTSF, LIPC, SFN, H4C5, MPZL3
Column: 12672_2025_4014_MOESM1_ESM.xlsx-Table_S3-Table_S3_Instrumental_variables_for_druggable_genes

Paper: PMC12712253 (part 1 of 2)
